Paper: PMC6143940
Gene lists read by software from the paper's tables and supplementary files (Rummagene). Names were converted to human gene symbols, whatever the organism studied; row order is not kept.

Column: CAM4-7-4701.nxml--Gene_name
Caption: the expression of both the pro‐apoptotic gene FasL and the antiproliferative gene MAT1A (Table **4**)  Changes in gene expression induced by ectopic expression of NFATc1NFATc1MAT1AFASLGFASBCL2L1BCL2Casp8Casp9BAXMAT2AMAT2BGPC3CYCSVEGFAKDRBAK1DNMT1
Genes (14): MAT2B MAT1A BCL2 FAS BAK1 BCL2L1 GPC3 DNMT1 CYCS MAT2A VEGFA KDR BAX FASLG
